Paper: PMC13582525
Gene lists read by software from the paper's tables and supplementary files (Rummagene). Names were converted to human gene symbols, whatever the organism studied; row order is not kept.

Column: Table1.xlsx-Supplementary_Table_S8-Unnamed_1
Genes (470): AASS, ABRAXAS1, ACSF3, ACVR2A, ADA, ADGRE1, AFDN, AHI1, AK9, AKAP11, AKAP9, ALPK2, AMY2B, ANKRD12, ANKRD26, ANKRD36, ANKRD36C, ANKS1B, ANXA2, APBA2, APOL1, ARHGAP12, ARHGAP5, ARHGEF12, ARID4A, ARID4B, ASF1B, ATAD5, ATP1B1, ATP2B1, ATRX, AURKA, AURKB, B3GAT2, BBS10, BCAS2, BCAS4, BCAT1, BCLAF1, BDP1, BIRC3, BIRC5, BLOC1S6, BMERB1, BMI1, BMPR2, BORCS7, BRI3BP, BTBD8, BUB1, BYSL, C12orf75, C1orf74, C2orf69, C3AR1, C5orf63, C6orf120, CAPRIN2, CARD16, CARF, CBX6, CCDC141, CCDC142, CCDC152, CCDC171, CCDC18, CCDC186, CCDC7, CCDC82, CCNA2, CCNB1, CCNB2, CCNF, CCP110, CCR2, CCR8, CD38, CD8A, CDC20, CDCA4, CDCA7, CDCA7L, CDCA8, CDK1, CDK11A, CDKL2, CDKN2AIP, CDKN3, CENPM, CEP135, CEP162, CEP290, CEP55, CEP83, CFAP70, CHD1, CHGB, CHI3L2, CHM, CHPF, CIP2A, CLEC7A, CLNK, CLOCK, CLPB, CNKSR2, COMMD3-BMI1, CPNE7, CREBZF, CRIM1, CWF19L2, CXADR, CXCR3, CYP7B1, DBF4, DBNDD1, DCBLD1, DDX11, DEGS1, DENND4C, DGKE, DGKH, DHCR24, DNAJB5, DNM1L, DNM3, DOCK3, DOCK7, DTHD1, DYNC2H1, DYNLT2, DZIP3, EDARADD, EEA1, EEIG2, EIF5A, ENPP2, EPB41L4A, EPM2AIP1, ERV3-1, ETHE1, EVI5, EXOSC6, F2RL1, FAM133B, FAM184A, FAM43A, FBXO46, FIGNL1, FKBP14, FKTN, FMR1, FOXK1, FRA10AC1, FSD2, FURIN, GADD45A, GALNT4, GAS6, GCAT, GCC2, GCSAM, GKAP1, GMFB, GPA33, GPAT2, GPM6B, GPX7, GSTM3, GSTP1, H1-2, HAUS6, HECW2, HEXIM1, HIPK2, HIVEP3, HLA-DQB1, HLA-DRB1, HMGA1, IFT74, IFT80, IKZF2, IL12RB2, IL21R, IL6ST, INPP4B, IQGAP2, IREB2, ITGA1, JAKMIP2, JMJD1C, JMY, JRKL, KANTR, KAT2B, KCNA3, KCNJ15, KCTD7, KDM5C, KIF20B, KIF2C, KIFC1, KLHL42, KLHL9, KRIT1, KTN1, LARP7, LCOR, LDOC1, LGALS3BP, LOC102723564, LPAR6, LRRC58, LRRC8B, LUC7L3, LYRM7, LYST, MAF, MAP4K3, MAP4K5, MAP9, MCC, MCM4, MDFIC, METTL18, METTL8, MICU3, MINDY2, MIS18BP1, MKI67, MKLN1, MTBP, MTERF2, MTHFD2L, MYBL2, MYC, MYSM1, N4BP2L2, NAMPT, NAP1L2, NBPF1, NCKAP1, NEK1, NEMF, NETO2, NKTR, NME1, NME1-NME2, NOL8, NOS3, NPDC1, NPHP3, NPIPB15, NPIPB3, NPIPB4, NR4A2, NT5C3B, NUAK2, NUDT19, NUSAP1, ODF2L, ODR4, OFD1, ORAI2, ORMDL3, OTUD6B, P2RX5, P2RY8, PAK3, PAXBP1, PCF11, PCLAF, PCM1, PDE4D, PDE8A, PELI1, PGM2L1, PHACTR2, PHF3, PHGDH, PHIP, PHOSPHO2, PHTF2, PIBF1, PIGM, PIK3C2A, PKN2, PLAC8, PLEKHA1, PLK1, PLPP6, PLS3, PMS1, PNISR, PNMA1, PNN, POLK, POLR2J2, POLR2J3, PPIG, PRC1, PRDM8, PRP4K, PRPF39, PSAT1, PSMB5, PUDP, PUS7L, PYHIN1, RAD51, RAI1, RAI2, RANBP6, RASA1, RASA4, RASA4B, RASGRP3, RASSF2, RB1CC1, RBAK, RBM25, RBM41, RC3H1, REEP3, REL, RELL1, RELT, REV3L, RGPD5, RGPD6, RIC3, RLF, RNMT, RNPC3, RO60, ROCK2, RPS4X, RRAS2, RRM2, RSAD2, RSF1, RSRP1, SCAF11, SCAPER, SCML1, SDR42E1, SEMA4B, SENP6, SESN1, SESN3, SFXN4, SHPRH, SIKE1, SLC14A1, SLC1A4, SLC27A2, SLC35A3, SLC5A3, SLF1, SLFN5, SMAD5, SMC3, SMC5, SMPD3, SNAPC1, SOCS4, SPDYE2, SPDYE2B, SPDYE3, SPEF2, SREK1, SRF, SRSF11, SSB, STMN1, STOM, STXBP4, SUCO, SYCP2, TAF1D, TBC1D32, TBC1D4, TBC1D8, TBXAS1, TCEAL4, TET2, TGFBI, THAP6, THOC2, TIGIT, TK1, TLK1, TMEM168, TMF1, TMIGD2, TOP2A, TPX2, TRIM47, TRIP11, TRMT13, TRNT1, TSPAN12, TSPYL2, TTC14, TTC3, TTC32, TTC39B, TTN, TYMS, UBA6, UBE2T, UBLCP1, UBXN11, UCK2, UEVLD, UFM1, UHRF1, ULK2, UPF3B, UPK3BL2, USP16, VAMP4, VAV3, VOPP1, VPS13A, VPS13C, VWDE, WDR5B, WEE1, XPA, XRN1, YOD1, YTHDC2, ZBTB1, ZBTB7B, ZC2HC1A, ZCCHC18, ZDBF2, ZDHHC21, ZFC3H1, ZGRF1, ZMAT1, ZMYM2, ZMYM5, ZNF10, ZNF107, ZNF14, ZNF248, ZNF284, ZNF286A, ZNF302, ZNF33A, ZNF33B, ZNF37A, ZNF407, ZNF430, ZNF500, ZNF518A, ZNF525, ZNF540, ZNF546, ZNF600, ZNF638, ZNF721, ZNF770, ZNF790, ZNF8, ZNF91, ZRANB2, ZSWIM3

Column: Table1.xlsx-Supplementary_Table_S9-Unnamed_1
Genes (91): ABCD2, ANKRD12, APOLD1, ARMH1, ATXN1, BCL2, BCL2L11, CCND2, CCR7, CD28, CD38, CD84, CDHR3, COL5A3, COL6A3, CPM, CTLA4, CYP7B1, DUSP16, E2F3, EGLN3, ENOX2, EPSTI1, ETV6, F5, FAM184A, GBP2, GBP5, GIMAP4, GIMAP5, GLCCI1, GPR155, GPR183, GPRIN3, GRAMD1B, HECW2, ICA1, ICOS, ID2, IGFBP4, INPP5F, IRF4, KLHL42, KLHL5, KLRB1, LGMN, LIMS1, LPIN2, MAF, MBP, MCF2L2, MDFIC, MEOX1, METTL8, NDUFV2, PALM2AKAP2, PASK, PDE4DIP, PGM2L1, PHACTR2, PHEX, PIM2, PLA2G2C, PPP1CC, PTMS, PTPN13, RASGRF2, RBPJ, RNASET2, RORA, S100A4, SESN1, SESN3, SLAMF1, SMAD3, SNX9, SRGN, ST6GALNAC3, STAT1, SYNE2, TLK1, TNFRSF4, TPR, TRIB2, TSHZ2, TSPAN5, TTC39C, VMP1, YWHAH, ZC2HC1A, ZC3H12D

Column: Table1.xlsx-Supplementary_Table_S9-Unnamed_2
Genes (92): ACTB, ACTG1, ACTN4, AFF3, AKT3, ANK3, ANTKMT, AP3M2, APBB1IP, ARHGAP10, ATF7IP, ATP5IF1, ATXN7L1, BBLN, BCAS3, BCL2L11, CASP4, CBLB, CCNG2, CEMIP2, CHST12, COTL1, CTNNA1, CYBA, CYLD, CYTH1, ELMO1, EVI2B, EXT1, FYB1, FYN, GPR174, HIVEP2, IFI16, IFI27L2, IFNAR2, INPP4B, ITGA4, KAT2B, KDM7A, LAPTM5, LBH, LCK, LDLRAD4, LNPEP, MALT1, MAML2, MAN1A1, MAP3K4, MAP3K5, MARCHF3, MBOAT1, MCL1, MGAT5, MRTFB, MT2A, NHERF1, ORMDL3, PBXIP1, PDE4D, PEBP1, PHF21A, PHTF2, PITPNM2, PKM, PRKCB, PTPN2, PTPRJ, PTPRM, PTTG1, PYHIN1, RABGAP1L, RAC2, RAPGEF6, RFX3, SNX29, SNX6, SSH2, ST8SIA1, TAGLN2, TBC1D2B, TBC1D4, THADA, TMEM156, TNFAIP8, TNIK, TRPS1, TSC22D1, TTN, UBL5, YWHAQ, ZNF831

Column: Table1.xlsx-Supplementary_Table_S9-Unnamed_3
Genes (98): ABI1, ABRACL, ACSF3, AKNA, ALDH3A2, ALOX5AP, ANKRD39, ARGLU1, ARSG, ATP2B4, ATP5F1E, ATXN7L1, BACC1, BLOC1S1, CAPZA1, CAPZB, CCDC167, CCDC88C, CD27, CD3E, CD59, CDIP1, CKAP2, CLEC2D, CLINT1, COX6B1, COXFA4, CPA5, CYTH1, DDX24, DNAJB6, DNPH1, DTHD1, DUSP6, E2F3, ELOB, FAM184A, FAS, FHIP2A, G3BP2, GALNT1, GAPDH, GFOD1, GLCCI1, GNAI2, GNG5, HERPUD1, HMGB1, HSP90AA1, ICOS, IL2RA, IL2RG, IL6R, IL6ST, INSIG1, MAFG, MCC, MICAL2, MIS18BP1, MT1X, N4BP1, NCKAP1L, NDUFA13, NFIA, NPDC1, NPIPB5, PCBP3, PDXK, PITPNM1, POU3F1, PPP1CA, PPP1R16B, PTMS, PTPN7, RAB37, RASSF5, RERE, RNASEK, RNASET2, SH2D1A, SH2D2A, SIRPG, SLC25A5, SOCS3, SPSB1, SUB1, SYTL2, TMBIM6, TMEM258, TPM3, TPP1, TRIM59, TXNDC17, UBC, VOPP1, WIPF1, YWHAB, ZAP70

Column: Table1.xlsx-Supplementary_Table_S9-Unnamed_4
Genes (98): ABHD17A, ACTR2, AHI1, APOLD1, ARID5A, ARPC3, ATP5MF, BICDL1, CASD1, CCDC12, CD3G, CDK2AP2, COX8A, CRIP1, CSK, CTSB, CUTA, CXCR5, DBI, DIP2A, ECI2, EIF4A1, FAM43A, GALM, GTF3C6, HCLS1, HDIP1, HNRNPA3, HSPA8, IFNAR2, ITGA4, JAK1, JPT1, KIAA1671, LASP1, LAX1, LRBA, MAPK6, MAT2B, MRTFB, MT2A, NAA10, NDUFA1, NDUFB1, NDUFC1, NMRK1, OGT, PGAM1, PITHD1, PLEKHO1, PPM1G, PPM1M, PRDX5, PSMA7, PSMB3, PSMD8, RAB5IF, RAP1A, RAPGEF1, RBM38, RFFL, RHOA, RHOG, RNF149, ROMO1, RUNX2, SASH3, SEC11A, SEC61B, SEM1, SEPTIN1, SET, SH3KBP1, SLAMF1, SMC3, SRP14, SS18L2, SSR4, SUMO2, SYNE2, TBC1D1, TCF25, TET2, TMA7, TMEM134, TRAM1, TSPYL2, TWF2, U2AF1L4, UBE2E3, UBXN4, UGP2, UQCR10, WNK1, ZC2HC1A, ZC3H12D, ZNF101, ZNF831

Column: Table1.xlsx-Supplementary_Table_S9-Unnamed_5
Genes (93): AP2M1, AP2S1, APPL2, ARPC5L, ARPP19, BUB3, CALM3, CD7, CDK19, CDKN1B, CHD4, CIAO2B, CLEC2B, CLIC1, CLTA, CMC2, COPE, COPS9, COX5A, COX7B, CYRIB, DDIT4, DNAJC1, DNAJC15, DRAP1, DTNBP1, EIF3A, ENO1, ERGIC1, ESYT1, ETV6, EXT1, FKBP8, FMNL1, GOLGB1, GPHN, HDAC4, HNRNPLL, HNRNPR, HNRNPU, JAZF1, KDM7A, LTB, LYST, MACROH2A1, MAP3K4, MGAT5, MOB1A, MTERF4, NDUFS6, NICOL1, OGA, PET100, PHF21A, PLEKHA2, PNRC2, POLR2J3, PPP2R5C, PPP4C, PPP6R1, PRKAR1A, PSME1, RPS27L, SAR1B, SCAND1, SDCBP, SEC61G, SELPLG, SEPTIN11, SEPTIN9, SGMS1, SIRT7, SKAP2, SLC9A9, SLFN5, SMARCA2, SMG1, SNRPG, SNU13, SNX5, SRRM2, TGIF2, TNFRSF4, TRAPPC1, TRIB2, TRIM14, TRRAP, UGCG, UQCRQ, USP36, USP48, YPEL2, ZNF706
